Gene lists read by software from the paper's tables and supplementary files (Rummagene). Names were converted to human gene symbols, whatever the organism studied; row order is not kept.

Genes (1039): ELAVL4, PRKN, ATF2, ARL6, NBEA, GRM7, G2E3, SLC6A9, BUB3, USP22, EP400, ACVR1, EPHA3, PI4KA, GRIK4, RND3, SMAD1, BAIAP2, DPYSL5, RAC1, NFATC2, DYRK1A, NKX2-2, KIF3A, CHL1, PLCG1, SMARCA1, DAAM1, STK4, CLOCK, BUB1B, POLI, TRIP12, PLK2, POLD1, CCND1, SMC1A, GRIA2, HOXB8, EYA1, INPPL1, PPP2R2A, KDM6A, CTNND1, RARB, CSK, ATP2B4, SP3, APBB2, PDE4B, MAP2K5, BLNK, NCKAP1, NONO, DLX6, NTF3, ARHGEF7, SUMO1, INHBA, RTN4R, NR1D1, BAZ1B, LRP6, GSK3A, SEMA4A, NCOR2, PCSK1, UPF3B, YWHAE, YWHAG, CCND2, LAMA4, AXIN1, ARSB, GSK3B, NTRK2, LDLR, SRC, HDAC3, KIF5C, WNK1, JAK2, FBXW7, SEC24B, HNRNPM, LCK, SH3GL3, RARA, CABLES2, PPP2R2C, BIRC6, ATP1A1, NRXN1, MEIS1, HERC2, DMD, ACTN4, CHN2, ADAM22, ABL1, MMP16, PRKCD, SMARCA4, KCNC1, HOXC4, CUL3, DAB1, CASP7, EPN2, UBR5, HOXD9, PLCG2, AKT3, THRA, SMG1, BTAF1, TERF2, MET, FKBP1B, PUM2, AR, NR1H3, NBN, GNAZ, TAL1, MAPK6, ITPR2, SALL4, POU3F3, KCNA6, PRKAR1A, MAP2K6, GABRA1, STRAP, CACNB3, UPF2, SHB, NR1H2, KCND2, KDM2B, AMPH, ACTR2, SGSH, CBX5, KCNJ6, FGF14, SCN8A, HTR7, TUB, CSNK2A1, AP1M1, FXR2, HTT, MMP17, PIK3R3, NFATC3, DDC, RGS11, WNT5A, VAMP2, NIPBL, APAF1, LRP1, PTPRJ, USP7, TIE1, PRKAR2B, ZEB2, SPTAN1, DKK1, CRAT, KCNA1, PIK3CB, CNTN1, PRKACB, ACTL6B, BTG1, ANK3, MED23, PRKAB1, RAB5A, CDK5R1, MYH11, PPP2CB, YWHAQ, RHOA, STRN3, RCAN1, PAK3, MAFG, GNAI2, FAT1, NR2F1, NR4A3, PPP2R5E, VIM, FOXO4, IRS2, GAB1, GTF2A1, GRIN2D, GRIN2B, CCKBR, DCTN1, GAD2, NPHP3, YY1, DLG1, UBE2I, CNTNAP1, NR3C2, FOXO1, UTRN, COP1, CAMK2D, BBS7, PIK3CA, ARFGEF1, LRP5, CNTN6, CDK8, BMPR1A, CREB1, CDC23, AP2B1, ATF7, EHMT2, PPP1R12A, STK11, RAB3D, CDH11, PCSK2, KALRN, PXN, RYBP, CADM1, GFRA1, RXRB, SEMA5A, OPRL1, SKI, CHD7, PRKDC, ADAM23, DSCAM, ELP1, MAPK14, DNM1, MYO7A, ALDH1A2, HCN1, GNAL, DCHS1, SPEN, ATP2B1, EMX2, PPP3CB, PPP2R1A, BMAL1, PRKAB2, ALDH3A2, NTRK1, GRM4, BCL3, PPFIA2, GABRD, ESR2, RAB3C, ACTR3, MED1, MYLK, STAT1, USP14, NRCAM, EPHB2, GFRA2, DNM1L, RAP1B, ATP11C, EPHA5, LMO4, LEF1, HOXD4, MAPK1, ISL1, INSR, TBK1, CIT, ARID4A, ALX4, KCNJ9, POLH, PTPRN, POU3F1, PGR, TIAL1, EFNA3, GPHN, APP, NLGN3, SIRT2, ATP1A2, RAF1, MIB1, HOXA1, ANKRD12, KCNAB2, BCOR, CTNNA1, MAGEL2, ROCK1, LMO3, GATA3, DICER1, NLGN2, NR1D2, INPP5F, GRIK1, STX1B, PIK3CG, GLRB, PTPRN2, ANK1, PLCB1, MAPT, CDH1, NUAK1, CNTN2, ATP1B2, ARNT2, PLCL1, NCOA3, CD1D, CABIN1, FXR1, GRIN1, CDX2, VAV2, GRM2, GRM1, MTOR, SHC1, NCAM2, STK3, TUBGCP2, GABRA5, HCN2, PER1, ELAVL1, ITPR3, CDK2, GAD1, CDC27, DLX2, CUL1, BRCA1, KDM5A, BBS2, DCC, CITED2, FZD3, ABCD2, KIF2A, KDM6B, HERC1, ID4, SMC3, KCNMA1, SIAH1, MYD88, NR4A1, EZH2, CPT1C, SRPK2, PLXNA4, STAT3, NCOR1, NCDN, GJA1, TBP, UBE3A, MAFK, ERBB4, GNAQ, UBE2B, GNB1, HOMER3, CSF1, TEK, CREBBP, KCNC3, DBP, GNAI1, SEMA3E, KCNJ16, GNAO1, LDB2, NECTIN3, BRSK2, NFASC, TUBGCP4, HDAC4, MAPK8IP2, RAPGEF4, ERBB2, SOX11, PRKCI, UBE2L3, ATN1, ATP1B1, WNT1, PTPRF, KCNV1, PALS1, KCNIP1, PTPRS, GRIK2, ASPH, QKI, KLHL2, RASA1, INPP5D, PRKCA, CRKL, CUL4B, SLC6A11, RB1, SUZ12, ITSN1, RAPGEF2, RIMS2, SIRT1, MYO6, PRKCE, CADPS, DMXL2, NLGN1, VCL, MCF2L, HOXD10, STAT5A, KCNB1, MAP2K1, PER3, CHD2, RYR1, PBX3, BRSK1, BMP7, EFNA2, CTNNA2, NEDD4, TUBGCP5, MYH9, LAMA5, RAB11FIP2, ACVR1B, DOCK2, BCR, FOXG1, ESRRA, GNA12, DLX5, ROCK2, SEMA7A, GRIA1, PBX1, ZAP70, LRRK2, HAP1, HIPK2, PRKAR1B, PDGFRA, GABRA4, STX1A, LINGO1, PDE1B, NGFR, NPY, GRIA4, RRAS, SLC1A3, BCLAF1, PRKCG, PTPN11, PTK2, KCNC2, AP1G1, PTPRT, DLG4, TUBB3, NFE2L3, CACNA1A, ZDHHC17, HOXA9, LHX2, RAB3B, GABBR1, TP53BP1, EFNA1, PTPRG, BTG2, PPP1CB, DDX5, SLC6A1, SEPTIN5, WDR7, TUBB6, TUBA1A, DLG5, ARPC4, DAPK1, CDK16, KCNJ12, PCNA, DNM2, CBLC, CHRNA4, TLE5, FYN, PHC1, RIN1, WASF1, EPHB3, TCF4, FGFR2, SH3KBP1, GHR, PPP3R1, RYR2, ALDH5A1, FOXO3, EFNB3, OLIG1, CACNB1, PLG, SMAD3, PLXNA1, PRKCQ, FMR1, PIK3R1, AIRE, RELB, NHLRC1, NR2C2, MEF2D, NR4A2, TRIM33, RANBP2, SEC23B, CACNA1B, SHANK2, JUN, TIA1, EPM2A, ARPC2, SFPQ, RYR3, ULK2, USP9X, PPP3CA, SHANK1, SMAD4, NFATC1, GRIP1, KIF3B, NR5A2, MECP2, DHX9, MYCBP2, PTPN12, ELMO1, EPHB1, RIF1, DTNA, NGF, BRAF, RAB11A, PAFAH1B1, PPARG, KCNAB1, CHRNA7, PTPRR, ESR1, SYNJ1, UCHL1, GNB5, EHMT1, PLXNC1, RAD54L2, PER2, SLC1A2, PATZ1, DLX1, TBPL1, DNAJC5, PTK2B, MTF2, PRKG1, NECTIN1, CNTNAP2, GABRG2, SMARCC1, NCK1, CFL1, KIF1A, BAG4, JUNB, TSC1, IRF5, UBE4B, RNF111, CBX1, GABRB3, ACVR2A, HECTD1, HSPG2, MPZ, SEMA3C, SSTR4, CTNND2, CDH8, L1CAM, PIK3C3, PPP2CA, TSC2, GATM, SOX4, MARK2, CACNG2, TUBGCP3, TP73, RARG, FAT4, NAPB, EFNB1, SEC23A, THRB, SSBP3, RASGRP1, PIK3CD, KCNJ10, HUWE1, PDE8A, BRD7, CSF1R, KHDRBS1, PTBP2, APLP2, HSPA1B, HOXA10, PLAU, MAPK9, SEMA6A, LRFN2, RELA, ACVRL1, PTPN3, CHD4, ATP8A1, GRB10, NTRK3, MDN1, PCLO, RASGRF1, SNAP25, CHN1, PTPRZ1, NFKB2, AHR, SLIT3, FUS, AKT1, DLGAP3, GATA4, CACNB2, DLG3, RAB6B, SLC6A3, POLK, TNIK, IGF2BP1, ARID1A, FBXL20, TRIM28, MMP14, HDAC5, PRKAA2, LGI1, JARID2, ACHE, AKT2, NR2F2, RGS4, CASP3, KIF5A, KCNIP3, GLRA1, TRAF6, DLG2, BMP4, MYO5A, AGRN, DNMT3B, REV3L, CHRNB2, BIN1, VDR, ARID4B, CSNK1A1, IDS, RAN, CASK, CDK9, DOCK3, NR5A1, CNR1, APBA1, SLIT1, HLF, GABRA2, PLXND1, TRIM2, MAP3K8, SMARCA2, APLP1, MAPK8IP3, PTPRE, PLXNA2, MAP1B, PKNOX1, FGF13, NEO1, CASP9, CPE, SPTBN1, SOS1, GABRA3, EGF, MAPK8IP1, PLXNA3, NEDD4L, FGF12, AKAP6, RORB, ALDH2, BSN, FGF9, KIT, CACNB4, SLC1A1, MYH10, RAB8A, EGFR, GRID1, MAP2K4, WWP1, SLIT2, CTCF, BLK, ATRX, PTPRA, PDS5B, CACNA1D, DCLK1, LRP8, PRKACA, LIN7C, SPRED1, BRD2, PFKM, SHPRH, PLK1, EFNA4, MAP4K3, CCNG1, NR2E1, NFIB, LAMA2, RNF2, ATP2B2, CRK, FLT1, EFNB2, GABRB2, CBLB, ROBO1, ARHGEF6, MITF, SMAD2, CELSR3, TLR4, SOX2, PIP4K2B, ARPC5, CBL, CEBPA, PLCB4, PACSIN2, CDH2, BMPR2, LYST, ATP8A2, LRP2, SMARCAD1, UBE2K, ESRRG, EVL, RORA, BMPR1B, FIG4, SEMA3A, BMPER, DIABLO, RAPGEF6, TULP1, HCCS, PAXIP1, DNMT3L, JAK1, FOXP1, APPL1, EPHA7, DDX17, SV2B, GRIN2C, RPH3A, CRMP1, DPYSL4, GIT1, EWSR1, BDNF, RGS7, HIF1A, LSAMP, APBB1, TCF12, NFE2, NFE2L2, UHMK1, NPY1R, APC, ABR, NFAT5, AFDN, EPHA2, NCAM1, GRID2, DNM3, PTGS2, IKBKE, CAMK2A, SMURF2, SULF2, ARHGEF12, ABL2, MSX1, HTR2C, MYC, EP300, NCOA6, ATP2A2, CDK5, RABEP1, PPM1B, PDE10A, PDPK1, PIK3C2A, RPH3AL, CTNNB1, PPARD, GRIK5, TGFBR1, ID2, ASAP1, CDKN2A, RICTOR, SALL2, IL6, ARFGEF2, POU3F2, SV2A, LIMK1, RET, ATOH1, NFKB1, GLRX, OCRL, GRM3, ELAVL3, CHAT, DYNC1H1, ZIC1, KCNA2, AKAP13, SLC6A8, EPOR, IGF1R, RANBP9, ATP13A2, NKX2-1, ABCA3, CDKN1A, SEMA5B, APBA2, BACH2, CHUK, SLC6A4, FOXP2, BACH1, CNOT7, LASP1, SLC12A5, PDS5A, MEF2C, EPHB6, NGEF, VCP, PACSIN3, MAP2K7, MAPK3, TRIB2, ZIC2, NR3C1, PLA2G4A, MAP3K1, SOX5, GNG2, TERF2IP, CDK5R2, SH3GL2, DDAH1, PRKCB, EIF4A2, EPN1, EPHA4, SCMH1, SIX1, MAPK8, GRIN2A, LAMA1, NCOA2, CACNA1C, POU2F1, HTR3A, AXIN2, CAMK4, NOS2, IRS1, GABBR2, KIFAP3, OLIG2, YWHAB, PRKCZ, KCNA4, PTEN, HOMER2, BRD4, ATP1A3, CCDC88A, ABCA5, DNMT1, MYH6, SNCA, PTPRO, GRM5, ITGB1, PACSIN1, PTPN4, SYNE1, RAB3A, PUM1, LRP4, CTBP2, TEF, KCNJ11, GRB2, NEK1, ATR, KIF1B, SIM2, MAP3K7, NEUROD1, TCF21, PPP1R13B, DHX36, DNMT3A, PDGFRB, XIAP, SEMA4G, SSTR2, HDAC2, OGT, MAP4K1, PHIP, PCDH10, GABRA6, NTN1, ATP2C1, ID3, LATS1, SP1, NR2F6, CACNA1H, NRXN2, HOXA5, ITPR1, LDB1, PIP5K1C, REL, GRK2, ERCC6, UNC5A, CDC42, ZFP42, GRIA3, PRNP, ALDH1A1, CCNC, ATXN1, REV1, WASL, PBRM1, NFATC4, BMP2, SMARCA5, TRIM24, HLTF, ACTR3B, RPS6KB1, MAP3K5, CHGA, ABI1, KIF5B, KDM1A, ACTA1, HRH3, NCOA1, CHD8
Column: 41398_2018_98_MOESM3_ESM.xlsx-gene_clusters-Gene
Caption: Supplemental Table 2

Paper: PMC5838237
